Paper: PMC10729466
Gene lists read by software from the paper's tables and supplementary files (Rummagene). Names were converted to human gene symbols, whatever the organism studied; row order is not kept.

Column: 12876_2023_Article_3080.nxml--NO
Caption: The study included **3**  Demographic characteristics of health care providers (n = 10)C1C2C3C4C5C6C7C8C9C10
Genes (8): C2, C7, C5, C12orf57, C9, C6, C4A, C3
